Paper: PMC9524647
Gene lists read by software from the paper's tables and supplementary files (Rummagene). Names were converted to human gene symbols, whatever the organism studied; row order is not kept.

Column: pone.0275279.s001.docx-0-AAAS
Caption: pattern of a sample is, to expect expression pattern of the glycolysis-related gene set (**S1 Table**)  Glycolysis-related genes from the REACTOME_GLYCOLYSIS.(DOCX)  Click here for additional data file
Genes (11): ADPGK ALDOA ALDOB ALDOC BPGM ENO1 ENO2 ENO3 GAPDH GAPDHS GCK

Column: pone.0275279.s001.docx-0-GCKR
Genes (11): GNPDA1 GNPDA2 GPI HK1 HK2 HK3 NDC1 NUP107 NUP133 NUP153 NUP155

Column: pone.0275279.s001.docx-0-NUP160; pone.0275279.s001.docx-0-NUP160_1
Genes (11): NUP188 NUP205 NUP210 NUP214 NUP35 NUP37 NUP42 NUP43 NUP50 NUP54 NUP58

Column: pone.0275279.s001.docx-0-PGAM1
Genes (11): PGAM2 PGK1 PGK2 PGM2L1 PGP PKLR PKM POM121 POM121C PPP2CA PPP2CB

Column: pone.0275279.s001.docx-0-PPP2R1A
Genes (11): PPP2R1B PPP2R5D PRKACA PRKACB PRKACG RAE1 RANBP2 SEC13 SEH1L TPI1 TPR
